Paper: PMC5346705
Gene lists read by software from the paper's tables and supplementary files (Rummagene). Names were converted to human gene symbols, whatever the organism studied; row order is not kept.

Column: oncotarget-07-79154-s005.xlsx-StressShockGenelist-filtered-Hy-Unnamed_2
Caption: include heat shock proteins (HSP90AA1, HSP90AB1, HSPA5), NUAK family kinase (NUAK2), stress-induced phosphoprotein (STIP1) (**Supplementary Table S4**)
Genes (24): HNRNPM, EIF4E, PABPC1, FLNA, HSPA9, CFL1, HSPA5, MICA, PRDX1, SERPINH1, YBX1, TTN, HSP90AB1, KRT18, EEF2, CAPN2, STIP1, VCP, P4HB, MYH9, ATRIP, ACTB, NUAK2, CCT2
